Paper: PMC12300439
Source: Rummagene, which extracts columns of genes from supplementary tables. Genes are given as human symbols even where the study used another organism, and not in the table's order.

Column: pharmaceutics-17-00862.nxml-Table_1-Formulation_Code
Genes (9): F3 F10 F7 ATP5PF F9 F11 F8 F5 F12
